Paper: PMC10546156
Gene lists read by software from the paper's tables and supplementary files (Rummagene). Names were converted to human gene symbols, whatever the organism studied; row order is not kept.

Column: jitc-2023-006889.nxml--Gene
Caption: 2C. The most recurringly presented A3/A11 phosphopeptides in our data set are summarized in **table 1**  Summary of selected phosphopeptides from the expanded data set presented by HLA-A3 and/or HLA-A11 most frequently presented in samples visualized figure 2B and further analyzed in figure 2FIRS2MGARBM26ANKRA2SRRM1DBNLAKAP12GTF3C2CARD11BARD1SRRM2MYBBP1AGPATCH8TCF7L1HIF1APRDM2PIM1PPP1R12A
Genes (18): ANKRA2, PPP1R12A, PRDM2, HIF1A, IRS2, GPATCH8, PIM1, SRRM2, SRRM1, TCF7L1, GTF3C2, BARD1, AKAP12, CARD11, MYBBP1A, DBNL, RBM26, MGA

Column: jitc-2023-006889supp001.xlsx-PhosphopeptidesOnly-HGNC
Genes (216): CRAMP1, PPP1CB, UBA1, CBX5, SIPA1L1, FBRS, EIF2AK1, TFE3, MIPEP, SRSF11, IFI16, SLC35A5, HIPK2, RBM26, AKAP13, SLX4IP, RBM47, BTLA, CREBBP, ZC3H13, HAT1, UBE2J1, IRAG2, RPS6KB2, RBM17, BNIP3L, TRAPPC1, STIMATE-MUSTN1, NUMB, STMN1, SRRM1, PCNX4, MARF1, TNS3, SRSF5, CARD11, ARID1A, SOX9, THRAP3, CCSAP, TROAP, HJURP, AFF4, BPTF, PPIA, ZNF281, GRK2, ID2, SLBP, PPP1CA, RESF1, KLF10, PALM2AKAP2, PRMT2IP, PI4K2A, DCUN1D5, NDNF, YRDC, CHAF1A, RCSD1, FBXO3, IL10RB, SPDL1, RPL10A, PIM1, CXCR4, LAPTM5, ENC1, NBN, SPTY2D1, HNRNPK, MKI67, HSD3B1, AKAP9, SPATA18, KCNN3, IL17RA, ANKRD17, MGA, SKI, RAPGEF1, MAP7D3, CFAP97, NFKB1, MTMR4, BCLAF1, SRSF3, RLF, BANK1, CETN2, MS4A1, LARP1B, PLEKHO1, SH3BP2, OBI1, STATH, DDX42, CLASP1, LPIN1, GTF3C2, MYH9, MIIP, ADD3, DLGAP5, WASHC2C, ETS1, SYTL2, ZMIZ2, APTX, FAM229B, UCK1, NSD2, ACIN1, JUNB, SIK1, FOXB1, GTF3C1, FGF23, WDR44, CDT1, GCC2, SYT11, OSBPL11, BCOR, PWP1, GPATCH8, SUN2, CEP120, PHF10, RASSF6, TOPORS, TRA2B, RBMX2, CKAP5, ZNF217, SMARCA5, EIF4G1, CDK12, LIN37, NCAPD3, LSP1, MACC1, PEG10, SRRM2, PDS5B, RPS11, AFDN, SLC16A2, ACLY, TTN, WAPL, NUF2, GRAP2, PCYT1A, GPSM3, LARP1, HIVEP1, RBM14, CD44, ARHGAP17, TCOF1, FLNA, TLK1, RPS6KB1, PRDM2, YAF2, TGIF2, ZNF518A, ZMYND8, PPP4R2, SACK1G, EPB41L2, ELOA, ZC3H18, EHBP1, PFN1, AUTS2, POLL, ASXL2, ZKSCAN2, PCBP2, HIVEP3, SEC24D, CDC25B, FBXW11, PPP1R12A, PAK2, HTT, SIPA1L3, SASH3, MYBBP1A, MAP3K5, HIF1A, DYRK1A, XPR1, NCBP3, GTF2I, OTUD4, STX10, LUZP1, RBL2, NPAT, PRKCD, PAPOLA, SRSF6, BRIP1, HIVEP2, TNFAIP3, BUB1, DAPP1, ATXN2, ODF2, SAYSD1, ECT2, ARID5A, IL16
